Paper: PMC4530872
Source: Rummagene, which extracts columns of genes from supplementary tables. Genes are given as human symbols even where the study used another organism, and not in the table's order.

Column: pone.0134721.s008.xls-Mouse_Multiplex-IL-6
Caption: Raw data from the experiments.(XLS)  Click here for additional data file
Genes (10): IL10 TNF CCL5 CCL2 IL4 CALCA IL5 IL17A IL13 IL3
